Paper: PMC10063822 (part 3 of 3)
Source: Rummagene, which extracts columns of genes from supplementary tables. Genes are given as human symbols even where the study used another organism, and not in the table's order.

Column: Table3.xlsx-sheet_1-Unnamed_15
Caption: Click here for additional data file
Genes (1901): AADAT, AASS, ABCA1, ABCA4, ABCA5, ABCB4, ABCG5, ABITRAM, ACACA, ACACB, ACADSB, ACIN1, ACSM2A, ACSM2B, ACVR2A, ACYP1, ADAM22, ADAMTS6, ADAT2, ADD3, ADGRV1, ADH1B, ADH4, ADH6, ADNP, AFF1, AFG2B, AFP, AGAP4, AGAP6, AGAP9, AGBL2, AGBL3, AGER, AHNAK, AJUBA, AK3, AKAP17A, AKAP5, AKAP7, AKAP8, AKAP9, AKR1C4, AKR1D1, ALDOB, ALG14, ALG6, AMHR2, AMOTL2, AMZ2, ANAPC15, ANAPC4, ANGEL2, ANGPTL1, ANGPTL3, ANKDD1A, ANKRD1, ANKRD12, ANKRD18A, ANKRD26, ANKRD36, ANKRD36B, ANKRD36C, ANKRD40, ANKRD49, ANKRD50, ANKRD53, ANKRD55, ANLN, ANXA2R, APBB2, APC, APEX1, APIP, APOF, APOOL, AQP4, ARF6, ARGLU1, ARHGAP11A, ARHGAP19, ARHGAP21, ARHGAP23, ARHGAP26, ARHGAP33, ARHGEF17, ARHGEF3, ARHGEF39, ARID1A, ARID4A, ARID5B, ARK2N, ARL13B, ARL14EP, ARL17A, ARL4A, ARL6IP1, ARSK, ART4, ASAH2, ASAH2B, ASB4, ASH1L, ASNSD1, ASPM, ASTE1, ATAD2, ATAD5, ATAT1, ATF6B, ATF7IP, ATF7IP2, ATG16L1, ATG16L2, ATM, ATMIN, ATOSA, ATP2A1, ATP5IF1, ATP6V1G2, ATPSCKMT, ATRX, ATXN7, ATXN7L1, ATXN7L2, AUH, AUNIP, AURKA, AVIL, AXIN2, B3GNT8, BAG4, BAG6, BAMBI, BANF2, BAZ1A, BAZ1B, BCKDHB, BCL10, BCL9, BCL9L, BCLAF1, BCLAF1P2, BCLAF3, BDP1, BIRC5, BLM, BLTP1, BOD1L1, BORA, BORCS5, BPGM, BPTF, BRCA1, BRCA2, BRCC3, BRD10, BRD2, BRD8, BRIP1, BRIX1, BTBD16, BTN2A1, BUB1, BUB1B, BUD13, C11orf71, C12orf60, C18orf54, C19orf18, C1GALT1, C1QTNF3, C1orf115, C1orf174, C21orf91, C2CD2, C2CD5, C2orf69, C2orf92, C3orf70, C4A, C4BPB, C4orf33, C4orf46, C5orf15, C5orf34, C5orf63, C6orf120, C6orf47, C8A, C9orf152, C9orf43, CA14, CA5B, CACFD1, CACNB2, CACNB4, CADM1, CADPS2, CAPRIN2, CARD8, CARF, CARMIL1, CASP1, CASP2, CASP8AP2, CBS, CC2D2A, CCAR1, CCDC121, CCDC125, CCDC138, CCDC14, CCDC146, CCDC15, CCDC150, CCDC163, CCDC171, CCDC18, CCDC200, CCDC34, CCDC66, CCDC68, CCDC77, CCDC82, CCDC88A, CCDC88C, CCL15, CCL16, CCN1, CCN2, CCNA2, CCNB1, CCNE2, CCNF, CCNL1, CCNL2, CCNT2, CCP110, CD302, CD36, CDC20, CDC25C, CDC7, CDCA2, CDCA4, CDCA5, CDCA7, CDCA8, CDK1, CDK2, CDKL5, CDKN2C, CDKN3, CDV3, CEBPA, CELSR1, CENATAC, CENPA, CENPC, CENPE, CENPF, CENPI, CENPK, CENPL, CENPN, CENPP, CENPU, CEP112, CEP126, CEP128, CEP135, CEP152, CEP162, CEP192, CEP290, CEP295, CEP43, CEP55, CEP63, CEP70, CEP78, CEP83, CEP95, CFAP44, CFAP69, CFB, CFI, CGN, CHAMP1, CHCHD7, CHD1, CHD2, CHEK1, CHMP4A, CHRD, CHST9, CHTF18, CHTOP, CIP2A, CIPC, CIRSR, CISD3, CIT, CKAP2, CKAP2L, CKS1B, CKS2, CLCN4, CLDN1, CLDN2, CLDN20, CLDN9, CLEC2D, CLHC1, CLIC1, CLIP1, CLIP4, CLK1, CLK2, CLK4, CLN3, CLSPN, CMYA5, CNEP1R1, CNKSR3, CNTD1, CNTF, CNTLN, CNTNAP3, CNTRL, COA7, COBLL1, COL1A1, COL27A1, COL5A2, COL7A1, COLEC11, COQ2, COX20, CPAP, CPED1, CPLANE1, CPS1, CPSF6, CPSF7, CRACDL, CREBBP, CREBZF, CRIPTO, CROT, CRYBG1, CRYGS, CSAD, CSPP1, CSTF1, CTCF, CTSE, CTSK, CTSV, CWC15, CWC22, CWC25, CXXC5, CYB5R5, CYP27B1, CYP2D6, CYP3A5, DAB2, DAPK1, DBF4, DBF4B, DBR1, DCAF16, DCAF5, DCAF8, DCBLD1, DCDC1, DCDC2, DCLRE1A, DCLRE1B, DCLRE1C, DCUN1D3, DDAH2, DDIAS, DDIT3, DDR1, DDR2, DDTL, DDX10, DDX11, DDX17, DDX20, DDX39B, DDX3X, DDX42, DDX47, DDX52, DDX55, DEK, DEPDC1, DEPDC1B, DGKK, DHFR, DHRS11, DHRS2, DHX33, DIAPH3, DIO1, DKK1, DLG4, DLGAP5, DLX1, DLX2, DLX4, DLX6, DMTF1, DNA2, DNAAF10, DNAH3, DNAJC2, DNAJC24, DNAJC27, DNAJC9, DNALI1, DNHD1, DNMBP, DNTTIP2, DOCK3, DONSON, DPEP1, DPH7, DRAM1, DRC3, DSN1, DTL, DTX4, DUSP12, DUSP14, DUSP16, DUSP19, DUSP7, DYNLL2, DYNLT2, DYRK1A, DYRK1B, DYRK3, DZANK1, DZIP3, E2F7, E2F8, EBLN2, ECHDC2, ECT2, EDA2R, EEA1, EFCAB13, EFHC1, EGLN2, EGR1, EHF, EHHADH, EID2, EIF1AD, EIF3CL, EIF4A1, EIF4G3, ELMO3, EME1, EML6, EMSY, ENC1, ENGASE, ENOSF1, ENTPD1, ENTPD5, EOGT, EP300, EPC1, EPC2, EPM2AIP1, EPN3, ERCC5, ERCC6L, ERGIC2, ERI2, ERICH1, ERMARD, ERP27, ERVK3-1, ESCO1, ESCO2, ESF1, ETV3, EXO1, EXO5, EXOC3L4, EXOG, EXOSC9, EYA3, EZH2, F13B, FAAP24, FABP2, FAM111A, FAM111B, FAM120AOS, FAM13B, FAM161A, FAM161B, FAM193B, FAM220A, FAM222A, FAM229A, FAM234B, FAM3B, FAM76A, FAM76B, FANCA, FANCB, FANCD2, FANCF, FANCI, FANCM, FASTKD3, FAT1, FAT4, FBL, FBXL3, FBXO4, FBXO5, FBXO9, FCER1G, FCGBP, FDXACB1, FEM1C, FEN1, FGD6, FGF17, FGF19, FGFBP3, FGFR3, FGG, FIGN, FIGNL1, FKBP7, FLACC1, FLVCR1, FMO5, FNBP4, FOXA1, FOXA2, FOXM1, FOXQ1, FRAT2, FRMD4B, FRMD5, FRMPD2, FRS3, FRY, FSAF1, FSD1L, FSIP2, FYB2, FZD1, GABPA, GABRE, GABRR3, GANC, GAR1, GAS2L3, GATA2, GATA6, GCNA, GDF9, GEMIN6, GEN1, GET4, GGNBP2, GIGYF1, GINS1, GINS3, GIP, GK5, GKAP1, GLB1L, GLDC, GLDN, GLYR1, GMEB1, GNB3, GNL3, GNPTAB, GOLGA4, GOLGA6L10, GOLGA6L9, GOLGA8A, GOLGA8B, GOLIM4, GON4L, GORAB, GPAM, GPATCH1, GPATCH11, GPATCH4, GPBP1, GPC6, GPHRB, GPLD1, GPM6B, GPR135, GPRASP1, GPRC5A, GPSM2, GPSM3, GPT, GRPEL2, GSAP, GTF2H2, GTF2H2C, GTSE1, GVQW3, H1-4, H2AC6, H2BC11, H2BC18, H2BC7, H2BC8, H3-5, H3C10, HACD2, HAMP, HASPIN, HAUS3, HAVCR1, HCAR1, HCFC2, HECTD4, HELB, HELLS, HEPACAM, HES1, HESX1, HEXIM1, HFM1, HHAT, HIBCH, HIVEP1, HJURP, HLA-B, HLA-F, HMGB1, HMGB2, HMGB3, HMGCS2, HMGN3, HMGXB4, HMMR, HNMT, HNRNPA0, HNRNPA1L2, HNRNPH1, HNRNPH3, HOXA3, HOXD1, HP1BP3, HPR, HPS4, HRCT1, HSD17B8, HUNK, HYI, HYLS1, HYOU1, HYPK, ICA1L, ICE1, ID1, ID2, ID3, ID4, IFFO2, IFIT1, IFNGR1, IFT54, IFT74, IFT80, IFT81, IGDCC3, IGFL4, IKZF4, IL17RB, IL18, IL18BP, IL20RB, IMMP1L, IMPACT, INCA1, INCENP, ING2, ING3, ING5, INIP, INO80, INO80D, INPP5D, INPP5F, INTU, IQCC, IQGAP3, IRF9, IRX3, ISCU, ISG20L2, ITFG2, ITGAE, ITGB3BP, JADE1, JAM3, JAML, JARID2, JMJD7-PLA2G4B, JMJD8, JPH4, KANK4, KANSL1, KANSL1L, KAT2B, KAT6A, KAT6B, KBTBD8, KCNC3, KCNQ5, KCTD6, KDM4D, KDM5D, KIAA0040, KIAA0753, KIAA1143, KIAA1586, KIF11, KIF12, KIF14, KIF15, KIF18A, KIF18B, KIF20A, KIF20B, KIF23, KIF24, KIF2A, KIF4A, KIF5A, KIF7, KIFC1, KIZ, KLF12, KLHDC7A, KLHL20, KLRG1, KMT2A, KMT2C, KMT2E, KMT5A, KNG1, KNL1, KNOP1, KNTC1, KRABD5, KRIT1, KRTAP2-3, KRTAP3-1, KRTCAP2, L3MBTL1, LAMA2, LAMA3, LAPTM5, LARP7, LATS2, LCA5, LCLAT1, LCMT2, LDB1, LEF1, LENG8, LENG9, LGR5, LHX4, LIMA1, LIME1, LIN28A, LIN52, LIN9, LINS1, LIPT1, LOC102723996, LOC389831, LPIN3, LRIG3, LRP6, LRR1, LRRC37A, LRRC37A2, LRRCC1, LRRIQ3, LSM14A, LSM2, LSM3, LSM8, LTB4R, LTBP1, LTV1, LUC7L, LUC7L3, LY6G5B, LYST, MAGED4B, MAGI2, MAGOH, MAGOHB, MAK, MAK16, MAL2, MALRD1, MAMDC4, MAML1, MANEA, MANSC1, MAP2K6, MAP3K4, MAP4K4, MAPDA, MAPK8IP3, MARCHF2, MASTL, MAT2A, MATN2, MBD4, MBD5, MBD6, MCEE, MCM10, MCM8, MCM9, MDC1, MDM2, MDM4, MED7, MEIOC, MEIS1, MELK, METAP1D, METTL16, METTL18, METTL3, MFSD8, MGME1, MICA, MID1, MIDEAS, MIS18A, MIS18BP1, MITD1, MKI67, MLH3, MLLT10, MLLT3, MMS22L, MND1, MNMIP1, MNS1, MNX1, MOK, MPHOSPH10, MPHOSPH9, MRE11, MRFAP1L1, MRFAP1L2, MRM1, MRNIP, MRPL1, MRPL16, MRPL38, MRPL45, MRPS17, MRPS18B, MSANTD2, MSH2, MSH5, MSI2, MSL1, MSL2, MSS51, MT1G, MTARC1, MTBP, MTERF1, MTERF2, MTERF4, MTFR2, MTHFD2L, MTIF2, MTNAP1, MTRF1, MTRR, MTSS2, MTUS1, MTX3, MUC15, MXD3, MYBL1, MYBPC1, MYEOV, MYH3, MYLK, MYO1A, MYO5C, MYO7A, MYSM1, N4BP2L2, NAA16, NAALAD2, NABP1, NACA2, NAP1L5, NASP, NAT1, NAV2, NBN, NBPF10, NBPF11, NBPF12, NBPF19, NCAPD2, NCAPD3, NCAPG, NCAPG2, NCAPH, NCBP3, NCK1, NCOA6, NDC80, NDUFA6, NDUFAF4, NDUFAF6, NDUFB1, NECTIN1, NEIL3, NEK10, NEK2, NEK4, NEK5, NEMF, NEMP1, NET1, NEU1, NEXN, NFAT5, NFE2L2, NFIA, NFKBIZ, NFYA, NFYB, NHERF1, NHLRC2, NHLRC3, NIF3L1, NIP7, NIPBL, NKD1, NKTR, NKX3-1, NLK, NME2, NNAT, NOL8, NOL9, NOP58, NOP9, NOSTRIN, NOX3, NPHP3, NPIPA1, NPIPA5, NPIPB12, NPIPB13, NPIPB15, NPIPB4, NPIPB5, NR1I2, NR2C1, NR2F2, NRBP2, NRGN, NSD1, NSD2, NSD3, NSRP1, NSUN6, NT5C2, NT5DC3, NT5E, NUAK1, NUAK2, NUCB2, NUDT15, NUDT16, NUF2, NUFIP2, NUGGC, NUP107, NUP42, NUP50, NUP62CL, NUSAP1, NXF1, OARD1, OAZ3, OBI1, ODAM, ODR4, OGT, OLFML3, OMA1, ONECUT2, OR2B6, ORC2, ORC6, ORMDL1, OSBPL7, OTUD3, OTX1, OXCT1, OXTR, PABIR1, PABIR2, PABPC1L, PABPC3, PABPN1, PACRGL, PAGR1, PAH, PAK1IP1, PALB2, PALMD, PAN2, PAN3, PANK1, PAQR8, PAQR9, PARD6B, PARPBP, PASK, PAXBP1, PAXIP1, PBK, PBX3, PCED1B, PCF11, PCGF2, PCLAF, PCMTD2, PCNT, PCYT1B, PDE3A, PDE5A, PDGFRB, PDIK1L, PDSS1, PDZD8, PEG10, PER2, PER3, PFKFB1, PFKFB2, PFKM, PGAP1, PGBD1, PGBD2, PGBD4, PHACTR2, PHACTR4, PHAF1, PHF14, PHF23, PHF3, PHLDA1, PHTF2, PHYHIPL, PI4K2B, PIDD1, PIF1, PIGA, PIGL, PIGW, PIK3C2B, PIK3R3, PILRB, PIP5K1B, PIWIL2, PJVK, PKP2, PKP4, PLA2G6, PLCD4, PLCE1, PLEKHF2, PLEKHG3, PLEKHH2, PLK1, PLK4, PLPPR1, PLSCR4, PLXNA2, PLXNC1, PMFBP1, PMP22, PMS1, PNISR, PNN, PNPT1, POGLUT1, POGZ, POLD3, POLE, POLE2, POLE3, POLG2, POLI, POLQ, POLR1F, POLR2J, POLR2L, PON1, PON2, POP7, POTEE, POTEF, POU2AF1, POU2AF3, POU4F1, POU5F1, PPFIBP2, PPIG, PPIH, PPL, PPM1D, PPP1R10, PPP1R12B, PPP1R8, PPP4R1, PPP4R3A, PPRC1, PPT2, PPWD1, PRC1, PRDM10, PRDM15, PRDM2, PRIMA1, PRIMPOL, PRKAB2, PRKCH, PRLR, PROS1, PRP4K, PRPF38B, PRPF39, PRR11, PRRC2C, PSIP1, PSMA1, PSMA2, PSMB3, PSMC3IP, PSMC4, PSMD5, PSRC1, PTAR1, PTBP2, PTCHD4, PTPDC1, PTPN12, PTPN2, PTPRK, PTPRM, PTRH2, PUM3, PURA, PUS10, PUS3, PUS7L, PWWP2A, QTRT2, R3HDM1, RAB2B, RAB3IP, RABL2A, RABL2B, RACGAP1, RAD17, RAD50, RAD51AP1, RAD52, RAD54B, RAD54L, RAD9A, RALGAPA1, RAPGEF6, RAPGEFL1, RASAL2, RASGRF1, RAVER2, RBBP6, RBBP8, RBL1, RBM15, RBM17, RBM25, RBM26, RBM3, RBM39, RBM4, RBM41, RBM45, RBM48, RBM4B, RBM5, RBM6, RBMXL1, RBP5, RCBTB1, RCBTB2, RCC2, RCN2, RCN3, RCOR3, RDH14, REC8, RECQL, RESF1, REST, REV3L, REXO4, RFC3, RFC4, RFC5, RFX7, RGL2, RGMA, RGS17, RGS5, RHBDL2, RHBG, RHEX, RHNO1, RHOBTB1, RHOBTB3, RIDA, RIOK1, RIOK2, RIPK1, RIPPLY1, RMDN2, RMI1, RNF144B, RNF146, RNF207, RNF34, RNF5, RNF6, RNFT2, RNPC3, ROCK2, RPGR, RPL26L1, RPL35A, RPL36A, RPL7A, RPP14, RPS10, RPS18, RPS24, RPS25, RPS6KA1, RRAGC, RRP15, RRS1, RSKR, RSRP1, RTKN2, RUFY2, RUMY1, RUMY2, RUMY3, RUMY4, RWDD3, RYR3, S100A3, SAAL1, SACK1D, SAFB2, SALL1, SAMD15, SARM1, SASS6, SAXO6, SCAF8, SCAI, SCG5, SCGN, SCIN, SCLT1, SCML1, SCN1A, SCN3B, SCN8A, SCN9A, SCUBE3, SEC31B, SELENOT, SEMA3A, SEMA3C, SEMA4G, SENP1, SENP5, SENP6, SENP7, SERINC5, SERPINA10, SERPINA3, SERPINA7, SERPINB9, SERPINI1, SETD1B, SETD2, SETD4, SETD5, SETDB2, SETMAR, SETSIP, SFPQ, SFR1, SGK1, SGK3, SGO1, SGO2, SH2B1, SH3RF2, SHANK2, SHCBP1, SHOX2, SHQ1, SIAH1, SIX4, SKA1, SKA2, SKA3, SKIDA1, SKIL, SKP2, SLBP, SLC10A7, SLC16A1, SLC16A10, SLC16A4, SLC17A2, SLC22A25, SLC22A9, SLC23A1, SLC25A16, SLC25A26, SLC25A44, SLC2A14, SLC2A6, SLC35A1, SLC35A5, SLC35B4, SLC35D1, SLC35E3, SLC37A4, SLC38A11, SLC38A4, SLC44A4, SLC44A5, SLC51B, SLC6A2, SLC6A4, SLC7A6, SLCO2B1, SLF1, SLTM, SLX4, SLX4IP, SMAD6, SMAD7, SMC2, SMC3, SMC4, SMC5, SMC6, SMG1, SMPX, SNAPC5, SNED1, SNN, SNRNP35, SNRPG, SNX15, SNX18, SOCS1, SORBS1, SOWAHA, SOX18, SP1, SP2, SP4, SP5, SPAG5, SPATA18, SPATA21, SPATA6L, SPDL1, SPEN, SPIDR, SPIN1, SPIN3, SPMIP4, SPNS2, SPRY1, SPTLC3, SPTSSB, SPX, SRCIN1, SREK1, SRFBP1, SRGAP2, SRPX2, SRRM1, SRRM2, SRRT, SRSF10, SRSF11, SRSF2, SRSF5, SRSF6, SRY, STAG3, STARD9, STAT2, STBD1, STIL, STIM2, STK35, STK36, STRIP2, STS, STXBP4, STYX, SUGP2, SULT1C2, SUOX, SURF1, SURF2, SURF4, SURF6, SUV39H1, SYNE1, SYNGAP1, SYNJ1, SYNPO, SYNRG, TAB2, TACC2, TACC3, TADA2A, TAF1, TAF1A, TAF1C, TAF1D, TAF3, TAF4, TAF5, TAF5L, TAF9, TAPBP, TAPT1, TARS3, TAT, TBC1D31, TBCCD1, TBCK, TBX4, TCEAL9, TCEANC, TCERG1, TCF19, TCF7L1, TCF7L2, TCIM, TDRD3, TECTB, TEFM, TENT2, TENT4A, TENT5A, TENT5B, TERF1, TERF2, TET3, TEX14, TEX15, TEX9, TGFB3, TGFBRAP1, TGM1, TGS1, THAP1, THAP10, THAP12, THAP5, THBS1, THEM4, THOC1, THRAP3, THSD4, THUMPD2, TIA1, TICRR, TIGD2, TIMM21, TIMM9, TIPE3, TLK1, TMC5, TMED6, TMEM138, TMEM168, TMEM170A, TMEM209, TMEM218, TMEM236, TMEM237, TMEM255A, TMEM278, TMEM41B, TMEM42, TMEM50B, TMEM67, TMPO, TMT1A, TNFAIP3, TNFSF13, TNFSF4, TNIK, TNRC18, TNRC6A, TNRC6C, TNS4, TOB1, TOGARAM1, TOMM5, TOP2A, TOPBP1, TOPORS, TOR1AIP2, TP53BP1, TP53INP1, TPH1, TPM2, TPR, TPX2, TRA2A, TRAM2, TRAPPC2, TRAPPC4, TRDMT1, TRIAP1, TRIM10, TRIM13, TRIM15, TRIM24, TRIM26, TRIM45, TRIM50, TRIM52, TRIM59, TRIM66, TRIP11, TRIP13, TRMO, TRMT10B, TRMT10C, TRMT13, TRMT6, TROAP, TRPM7, TSC22D2, TSEN2, TSPAN8, TSSK4, TTC6, TTK, TTLL3, TTN, TTR, TUBB, TUBGCP6, TULP4, TUT4, TVP23C, TYW1B, TYW5, U2AF1, U2AF1L4, UBA5, UBE2C, UBE2L3, UBE2V1, UBP1, UBXN2B, UBXN8, UFL1, UGT2B10, UGT2B11, UGT2B15, UGT2B7, UHRF2, UNC5CL, UPB1, UPF2, UPF3A, UPF3B, UQCC4, UQCRHL, USF3, USP1, USP16, USP2, USP43, USP45, USP49, USP54, USP6, USPL1, UTP15, UTP23, UTP25, UVSSA, VAMP1, VARS1, VAV3, VCF2, VCPKMT, VPS11, VPS13B, VPS13D, VPS45, VPS52, VSNL1, WAC, WBP11, WBP4, WDHD1, WDR19, WDR27, WDR35, WDR46, WDR53, WDR5B, WDR73, WDR76, WHAMM, WNK3, WSB1, XCL1, XPA, XPNPEP3, XRCC2, YJEFN3, YLPM1, YTHDC1, YTHDF1, YY1AP1, ZBED11, ZBED3, ZBTB14, ZBTB2, ZBTB22, ZBTB24, ZBTB35, ZBTB37, ZBTB39, ZBTB49, ZC3H10, ZC3H11A, ZC3H11B, ZC3H12B, ZC3H13, ZC3H14, ZC3H4, ZC3H8, ZC3HAV1, ZCCHC10, ZCCHC2, ZCCHC3, ZCCHC8, ZCCHC9, ZDHHC11, ZDHHC17, ZDHHC6, ZDHHC7, ZEB1, ZFAND1, ZFC3H1, ZFP1, ZFP36L1, ZFP37, ZFP62, ZFP69, ZFP82, ZFX, ZGLP1, ZGRF1, ZIK1, ZKSCAN7, ZKSCAN8, ZMAT3, ZMYM5, ZNF10, ZNF100, ZNF107, ZNF114, ZNF121, ZNF124, ZNF136, ZNF138, ZNF14, ZNF140, ZNF146, ZNF18, ZNF180, ZNF181, ZNF182, ZNF184, ZNF19, ZNF195, ZNF197, ZNF202, ZNF226, ZNF23, ZNF232, ZNF235, ZNF25, ZNF253, ZNF254, ZNF26, ZNF260, ZNF273, ZNF280B, ZNF280C, ZNF281, ZNF30, ZNF300, ZNF318, ZNF331, ZNF333, ZNF334, ZNF34, ZNF345, ZNF350, ZNF354A, ZNF354B, ZNF367, ZNF383, ZNF385B, ZNF391, ZNF397, ZNF43, ZNF430, ZNF431, ZNF432, ZNF44, ZNF440, ZNF442, ZNF445, ZNF449, ZNF461, ZNF473, ZNF480, ZNF486, ZNF493, ZNF501, ZNF503, ZNF506, ZNF510, ZNF512, ZNF514, ZNF518A, ZNF519, ZNF525, ZNF527, ZNF529, ZNF544, ZNF546, ZNF547, ZNF548, ZNF549, ZNF550, ZNF551, ZNF557, ZNF558, ZNF561, ZNF563, ZNF567, ZNF569, ZNF570, ZNF571, ZNF577, ZNF582, ZNF583, ZNF585B, ZNF587, ZNF589, ZNF596, ZNF597, ZNF600, ZNF606, ZNF613, ZNF614, ZNF615, ZNF618, ZNF620, ZNF621, ZNF624, ZNF639, ZNF644, ZNF655, ZNF658, ZNF66, ZNF660, ZNF664, ZNF670, ZNF675, ZNF680, ZNF684, ZNF69, ZNF692, ZNF700, ZNF708, ZNF711, ZNF713, ZNF714, ZNF721, ZNF724, ZNF738, ZNF75D, ZNF761, ZNF765, ZNF77, ZNF774, ZNF778, ZNF780A, ZNF780B, ZNF782, ZNF789, ZNF79, ZNF8, ZNF808, ZNF814, ZNF829, ZNF83, ZNF830, ZNF84, ZNF841, ZNF846, ZNF85, ZNF850, ZNF852, ZNF878, ZNF879, ZNF883, ZNF891, ZNF90, ZNF91, ZNF92, ZNG1B, ZNG1C, ZNG1E, ZNG1F, ZNHIT6, ZNRF3, ZRSR2, ZSCAN12, ZSCAN16, ZSCAN29, ZSCAN31, ZSWIM1, ZWILCH, ZWINT, ZXDB

Column: Table3.xlsx-sheet_1-Unnamed_18
Caption: Click here for additional data file
Genes (1811): ABCA4, ABCA5, ABCB10, ABCD3, ABHD13, ABHD18, ABITRAM, ACADM, ACADSB, ACAP2, ACBD5, ACBD7, ACER2, ACHE, ACTA2, ACTG2, ACTR2, ACTR3, ACTR6, ACYP1, ADAM10, ADAM9, ADGRL2, ADIPOR2, ADORA2A, ADRB1, ADRB2, ADSS2, AFAP1L2, AFMID, AGAP4, AGAP6, AGK, AGL, AHI1, AK6, AKAP9, ALAD, ALG14, ANK1, ANKMY2, ANKRD10, ANKRD12, ANKRD22, ANKRD36B, ANKRD36C, ANKRD49, ANKRD50, ANLN, ANP32E, ANXA3, AP1AR, AP1S2, AP1S3, AP4E1, AP5M1, APBA1, APBB3, APC, APOOL, AQP3, ARF6, ARFIP1, ARGLU1, ARHGAP11A, ARHGAP18, ARHGAP19, ARHGAP24, ARHGAP33, ARHGAP5, ARHGDIB, ARHGEF26, ARID4A, ARID4B, ARK2N, ARL5A, ARL6IP1, ARL6IP5, ARPP19, ARV1, ASB8, ASNSD1, ASPM, ATAD2, ATAD2B, ATAD5, ATF1, ATF2, ATG3, ATG4A, ATP13A3, ATP13A5, ATP1B1, ATP23, ATP2B1, ATP5F1C, ATP5F1E, ATP5MF, ATP5MK, ATP6V1A, ATP6V1E1, ATP6V1G1, ATP6V1G2, ATP8A1, ATRX, AUH, AUNIP, AURKA, B3GLCT, BAG1, BARD1, BAZ1A, BBOF1, BBS7, BCAP29, BCAS1, BCCIP, BCKDHB, BCLAF1, BCLAF1P2, BDP1, BET1, BIRC2, BLM, BLOC1S6, BLTP3B, BLZF1, BMAL1, BMERB1, BMP3, BNIP2, BOLA3, BORA, BRCC3, BRD8, BRICD5, BRIX1, BRMS1L, BROX, BRWD1, BTAF1, BTBD1, BTBD10, BTF3L4, BTG3, BTN2A1, BUB1, BUB1B, BUB3, BZW1, C18orf54, C1orf174, C21orf91, C2CD5, C2orf69, C2orf76, C3orf52, C3orf70, C4orf33, C4orf46, C5orf15, C5orf22, C6orf120, C6orf62, C9orf78, CAB39, CACNA2D4, CACYBP, CADPS2, CALM1, CALML5, CAMK2N1, CAMKMT, CAPN2, CAPN7, CAPZA1, CAPZA2, CARMIL1, CARNMT1, CASP14, CBFB, CBR4, CBX3, CCAR1, CCDC117, CCDC121, CCDC122, CCDC126, CCDC163, CCDC18, CCDC186, CCDC3, CCDC34, CCDC43, CCDC59, CCDC66, CCDC68, CCDC77, CCDC80, CCDC87, CCDC88C, CCNA2, CCNB2, CCNC, CCNE2, CCNH, CCNL2, CCNT2, CCP110, CCSAP, CCSER2, CCT6A, CD101, CD164, CD24, CD2AP, CD58, CDADC1, CDC27, CDC40, CDC42SE1, CDC45, CDC5L, CDC7, CDC73, CDCA2, CDCA8, CDK1, CDK8, CDKL1, CDKN1A, CDKN2AIP, CDKN2B, CDKN2C, CDKN3, CDV3, CEBPZ, CENATAC, CENPA, CENPC, CENPE, CENPF, CENPI, CENPK, CENPL, CENPN, CENPP, CENPQ, CEP128, CEP135, CEP15, CEP152, CEP192, CEP295, CEP350, CEP43, CEP55, CEP57L1, CEP63, CEP70, CEP78, CEP83, CERT1, CETN3, CFAP221, CFAP36, CFAP45, CFDP1, CHAC2, CHD1, CHMP2B, CHORDC1, CHUK, CIAO2A, CIP2A, CIPC, CIRSR, CIT, CKAP2, CKAP2L, CKS1B, CKS2, CLCN5, CLDN1, CLEC3A, CLIP1, CLK1, CLK2, CLSPN, CMC2, CNEP1R1, CNOT6, CNTF, CNTRL, COA5, COA6, COA7, COBLL1, COG6, COL12A1, COL15A1, COL5A2, COMMD10, COMMD8, COPS2, COPS4, COPS5, COQ10B, COQ2, CORO1A, COX18, COX7B, CPA4, CPAP, CPNE8, CRACR2A, CREB1, CREB3L1, CRHR2, CRISP3, CRISPLD2, CROT, CRY1, CRYZ, CRYZL1, CSAD, CSE1L, CSPP1, CSTF2T, CTNNB1, CTNND2, CTR9, CTSS, CUL2, CUL4B, CUL5, CWC15, CWC22, CWC25, CWC27, CWF19L2, CXADR, CXorf38, CYCS, CYLD, CYP4B1, CYP4F8, CYP4Z1, CYRIB, DAPK1, DBF4, DBI, DBT, DCTN6, DCUN1D1, DCUN1D2, DCUN1D4, DDIAS, DDX1, DDX10, DDX18, DDX21, DDX3X, DDX46, DDX50, DEK, DENND1B, DENR, DEPDC1, DEPDC1B, DEPDC7, DES, DFFB, DGKH, DHRS2, DHX15, DHX29, DHX9, DIAPH3, DICER1, DIO1, DIO2, DISP2, DKK1, DLAT, DLC1, DLD, DLEC1, DLG1, DLG2, DLG3, DLGAP5, DNA2, DNAI1, DNAJA1, DNAJB14, DNAJB4, DNAJB5, DNAJC1, DNAJC10, DNAJC13, DNAJC15, DNAJC19, DNAJC2, DNAJC21, DNAJC25, DNAJC27, DNAJC8, DNAJC9, DNM1L, DNM3, DNMT3B, DNTTIP2, DOCK11, DOCK2, DOCK4, DONSON, DOP1A, DPH3, DPM1, DPP4, DPY19L1, DR1, DRD1, DSCC1, DUSP19, DYNC1I2, DYNLT1, E2F8, EBNA1BP2, ECHDC1, ECT2, EDEM3, EDRF1, EEA1, EEF1AKMT2, EEF1E1, EEIG2, EFEMP1, EFNA3, EFNB2, EFR3B, EHBP1, EID1, EID2, EIF1AD, EIF4E, EIF4G2, EIF5B, ELF5, ELMO3, ELOVL6, EMB, EMC2, EML4, EMSY, ENAH, ENOPH1, ENOX1, ENY2, EPB41L3, EPHA4, EPM2AIP1, EPO, EPS8, ERCC6L, ERGIC2, ERH, ERP27, ERVW-1, ESCO1, ESCO2, ESF1, ESYT2, ETF1, ETFDH, ETS2, EVA1C, EVI5, EWSR1, EXOC5, EXOSC8, EXOSC9, EXPH5, EYA2, EYA3, EZH2, FA2H, FAABTP, FADD, FAIM2, FAM111A, FAM111B, FAM120C, FAM133B, FAM162A, FAM169A, FAM180A, FAM185A, FAM193B, FAM199X, FAM204A, FAM241A, FAM76A, FAM76B, FAM78A, FAM91A1, FANCM, FAR1, FAR2, FAT2, FBN1, FBXL3, FBXO3, FBXO5, FDXACB1, FERMT2, FERMT3, FGD4, FGD6, FGFR1, FGFR1OP2, FGFR3, FIGNL1, FKBP14, FKBP5, FLYWCH2, FN1, FNBP4, FNIP1, FOS, FOXO6, FRA10AC1, FREM2, FRG1, FRMD6, FRS2, FRYL, FSAF1, FSTL1, FSTL4, FUBP1, FUBP3, FUT4, FUT8, FUT9, FYTTD1, G2E3, GABBR2, GABPA, GABPB1, GABRP, GABRQ, GADD45B, GALNT10, GALNT16, GALNT17, GAN, GAS2L3, GASK1B, GATA2, GCC2, GCNT1, GDI2, GEMIN2, GEN1, GFI1, GFM1, GGNBP2, GIN1, GK, GK5, GLCCI1, GLS, GLYATL2, GLYR1, GMCL1, GMNN, GNB4, GNL2, GNL3, GNPTAB, GOLGA1, GOLGA4, GOLIM4, GON7, GORAB, GPAM, GPATCH11, GPATCH4, GPBP1, GPC5, GPC6, GPD1L, GPR160, GPR63, GPSM2, GPT2, GRAMD4, GRIP1, GRPEL2, GSK3B, GSTP1, GTF2A1, GTF2E1, GTF2H3, GTF3C3, GTPBP4, GTSE1, H1-0, H2AC11, H2AC6, H2BC11, H2BC21, H2BC26, H3-5, H3C8, HACD2, HAUS1, HAUS2, HAUS3, HAUS8, HBS1L, HCFC2, HDAC2, HDIP1, HERC1, HEXIM1, HIBCH, HIGD1A, HJURP, HLF, HLTF, HMGB1, HMGB2, HMGB3, HMGCS1, HMGCS2, HMGN3, HMMR, HNRNPA2B1, HNRNPC, HNRNPDL, HNRNPH2, HNRNPR, HOOK1, HOOK3, HOXC11, HOXC13, HOXC4, HOXC9, HP1BP3, HPGD, HRH1, HSH2D, HSP90AA1, HSPA1A, HSPA1B, HSPA4, HSPA4L, HSPA9, HSPH1, HTATSF1, HYCC2, HYLS1, HYPK, ID1, ID2, ID3, ID4, IDE, IDH3A, IFIH1, IFRD1, IFT20, IFT25, IFT74, IFT80, IGFBP5, IGSF5, IK, IKZF2, IL1RN, IL6ST, ILF2, INCENP, ING1, ING3, INMT, INO80D, INPP5E, INSYN1, INTS12, INTS13, INTS2, INTS6L, INTS8, IP6K2, IPO11, IREB2, ITFG1, ITGB3BP, ITGB6, ITPRID2, ITSN2, IVL, IVNS1ABP, JAK2, JUNB, KALRN, KANK4, KANSL1L, KAT2B, KAT6B, KATNBL1, KAZALD1, KCND3, KCNH2, KCNH7, KCNK13, KCTD12, KCTD6, KCTD9, KIAA0586, KIAA1143, KIAA1210, KIDINS220, KIF11, KIF14, KIF15, KIF18A, KIF18B, KIF20A, KIF20B, KIF21A, KIF23, KIF2A, KIF2C, KIF3A, KIF4A, KIF5B, KIF5C, KITLG, KLF2, KLF3, KLF4, KLF6, KLF8, KLHDC7A, KLHL18, KLHL9, KMT2C, KMT5A, KMT5C, KNL1, KNSTRN, KNTC1, KPNA2, KPNA3, KPNA4, KPNB1, KRABD4, KRIT1, KRR1, KRT24, KRT81, KRT86, KRT9, KTN1, LACTB, LAMTOR3, LANCL1, LARP1B, LARP4, LARP7, LBR, LCA5L, LCLAT1, LCORL, LDLRAD4, LEAP2, LEO1, LETM1, LIG4, LIMCH1, LIN54, LIN7C, LIN9, LINC02798, LINS1, LIPT2, LLPH, LMNB1, LMNB2, LMO7, LNPK, LOC102724200, LOC102724428, LOC124903372, LRATD1, LRP3, LRPPRC, LRR1, LRRC26, LRRC31, LRRC37A2, LRRC37B, LRRC40, LRRC58, LRRC8C, LRRFIP1, LRTM2, LSM1, LSM12, LSM3, LSM5, LSM8, LTB4R, LTBP1, LTN1, LTV1, LUC7L3, LYAR, LYPD6, LYRM7, LYSMD3, MACC1, MAD2L1, MAFB, MAGEA3, MAGEA6, MAGI3, MAGOH, MAGOHB, MAL2, MAMDC4, MANEA, MAP2K6, MAP3K14, MAP3K2, MAP3K20, MAP3K5, MAP3K8, MAP4K3, MAP4K5, MAP6D1, MAP7, MAPK4, MAPK6, MAPK8, MARCKS, MASP2, MASTL, MAT2A, MATCAP1, MB21D2, MBD2, MBIP, MBNL1, MCAM, MCEE, MCM10, MCM8, MCOLN3, MCU, MCUB, MDH1, MDM4, MEAF6, MECOM, MED21, MED31, MED4, MED7, MELK, METAP2, METTL14, MEX3A, MFAP3L, MFN1, MFSD1, MFSD2A, MFSD8, MGP, MIB1, MIDEAS, MIER3, MIS18A, MIS18BP1, MISP3, MITD1, MITF, MIX23, MKI67, MLLT10, MMEL1, MNAT1, MND1, MOB1A, MOB4, MON2, MORC3, MORF4L2, MOSPD1, MPC1, MPHOSPH10, MPHOSPH9, MPP7, MPZL2, MRE11, MRFAP1L1, MRPL1, MRPL13, MRPL18, MRPL19, MRPL32, MRPL35, MRPL38, MRPL39, MRPL42, MRPL47, MRPL50, MRPS18C, MRPS22, MSANTD2, MSH2, MTBP, MTCL1, MTERF1, MTERF4, MTF2, MTFR2, MTHFD2L, MTIF3, MTM1, MTMR10, MTMR9, MTNAP1, MTR, MTREX, MTRR, MTSS1, MUC5B, MUCL1, MXD1, MXRA5, MYBL1, MYCBP, MYLK3, MYO7B, MYSM1, N4BP2L2, NAA15, NAA16, NAA25, NAA35, NAA40, NAA50, NAALAD2, NAALADL2, NAE1, NAPG, NARS1, NASP, NAT1, NAV2, NBN, NBPF10, NBPF19, NBPF8, NCALD, NCAM2, NCAPD3, NCAPG, NCAPG2, NCAPH, NDC80, NDUFA5, NDUFAF2, NDUFAF4, NDUFB1, NDUFB3, NDUFS1, NECTIN4, NEDD1, NEIL3, NEK2, NEK3, NEK4, NEK7, NEMF, NETO1, NFAT5, NFE2L3, NFKBIZ, NFYA, NGDN, NHLRC2, NHS, NIFK, NIPBL, NIPSNAP2, NKX3-2, NLK, NMD3, NME7, NOC3L, NOL11, NOL12, NOL8, NOP58, NOXRED1, NPAT, NPEPPS, NPHP1, NPIPB5, NPM1, NPNT, NPR3, NR4A1, NR4A2, NR4A3, NRXN3, NSA2, NSF, NSMCE2, NSMCE4A, NSRP1, NSUN6, NTN4, NUCKS1, NUCLEOLIN, NUDCD1, NUDT19, NUDT4, NUF2, NUFIP2, NUP107, NUP35, NUP42, NUP50, NUP58, NUSAP1, NVL, OAT, OBI1, OCLN, ODAPH, ODR4, OLR1, OPA1, ORC6, OSBPL11, OSBPL8, OSTF1, OSTM1, OTOR, OTUD3, OTUD4, OTUD6B, OTULINL, OXNAD1, OXSR1, OXTR, PACRGL, PAG1, PAK1IP1, PALS2, PAN3, PAPOLG, PAQR3, PARD6B, PARP2, PARP8, PARPBP, PAX6, PAXBP1, PBDC1, PBK, PCBP4, PCCA, PCDH7, PCF11, PCM1, PCP4, PDCD10, PDCD5, PDCL3, PDE12, PDE3B, PDE4D, PDE8A, PDE8B, PDHA1, PDHX, PDK1, PDS5A, PDS5B, PDSS1, PDZRN3, PEG10, PEX3, PFDN2, PFDN4, PFKFB1, PFKFB2, PGBD4, PGM2, PGRMC1, PHACTR1, PHAX, PHF14, PHF20L1, PHF6, PHIP, PHTF2, PHYHIPL, PI4K2B, PIAS1, PICALM, PIF1, PIGA, PIGBOS1, PIGK, PIGM, PIK3R3, PIN4, PITX2, PKHD1, PKN2, PKP1, PLAAT3, PLAAT4, PLAC8, PLAU, PLCB4, PLEKHA2, PLEKHB2, PLEKHD1, PLEKHG1, PLK1, PLK4, PNISR, PNMA1, PNN, PNPLA8, PNPT1, PNRC2, POC5, POF1B, POGLUT1, POLA1, POLQ, POLR1F, POLR2B, POLR2K, POLR3F, POLR3G, POTEE, POU2F1, POU2F2, PPARD, PPAT, PPIG, PPIH, PPIL3, PPIL4, PPIP5K2, PPM1H, PPM1L, PPP1CB, PPP1R12A, PPP1R12B, PPP1R1B, PPP1R21, PPP2R5C, PPP4R2, PPP4R4, PPP6R3, PPT1, PPTC7, PPWD1, PRADC1, PRC1, PRDM10, PRELID3B, PRKCA, PRKCI, PRLR, PROM1, PRP4K, PRPF18, PRPF38B, PRPF39, PRPF40A, PRR11, PRR15L, PRR3, PRRC2C, PRRG4, PRSS23, PRSS27, PRUNE2, PSD3, PSMA3, PSMA4, PSMA6, PSMC2, PSMC6, PSMD10, PSMD14, PSMD6, PSTPIP2, PTBP2, PTBP3, PTEN, PTGER3, PTMA, PTPN11, PTPRK, PTRH2, PTS, PUM3, PWWP2A, PYROXD1, QKI, RAB10, RAB18, RAB19, RAB21, RAB22A, RAB23, RAB27B, RAB28, RAB33B, RAB3IP, RAB5IF, RAB7A, RAB8A, RAB8B, RABEP1, RABGAP1L, RABL3, RAD18, RAD21, RAD51AP1, RAD54B, RAI14, RALA, RALGAPA1, RALGPS2, RANBP1, RANBP17, RANBP2, RANBP6, RAP1A, RASA1, RASGEF1B, RASSF1, RASSF10, RBBP6, RBIS, RBM25, RBM26, RBM27, RBM28, RBM39, RBM6, RBM8A, RBMS1, RC3H1, RCAN1, RCC2, RCHY1, RCN2, RECQL, REEP1, REL, RELCH, RELL1, RESF1, REST, REV3L, RFC3, RFK, RFTN1, RGMA, RHBDL3, RHOBTB3, RHOT1, RIMOC1, RINT1, RIOK1, RIOK2, RLF, RLIG1, RND3, RNF128, RNF138, RNF145, RNF6, RNGTT, RO60, ROBO1, ROCK1, ROCK2, RPAP3, RPE, RPF1, RPF2, RPGR, RPL17, RPL22L1, RPL26, RPL26L1, RPP38, RPRD1B, RPS6KA3, RPS6KB1, RRAGB, RSKR, RSRC1, RSRC2, RSRP1, RTCA, RTF1, RTKN2, RUFY2, RUMY1, RUMY2, RUMY3, RUMY4, RWDD1, RWDD4, S100A16, S100A3, S100A7, S100A8, SACK1D, SACM1L, SAMD11, SAP30, SAR1A, SAR1B, SASS6, SAXO6, SBDS, SBNO1, SCAF11, SCAPER, SCEL, SCFD1, SCGB2A2, SCIN, SCLT1, SCML2, SCOC, SCUBE3, SCYL2, SDAD1, SDHAF3, SDHD, SEC62, SECISBP2L, SELENOH, SELENOI, SELENOP, SELENOT, SELENOW, SEMA3B, SEMA3C, SEMA3E, SENP7, SEPTIN7, SERBP1, SERF1B, SERHL2, SESN3, SET, SETSIP, SF3B1, SF3B6, SFPQ, SFXN1, SFXN3, SGK2, SGMS2, SGO1, SGO2, SGPP1, SH3TC2, SHCBP1, SHISA9, SHLD3, SHOC2, SHROOM4, SIKE1, SKA1, SKA2, SKA3, SKIC3, SKIDA1, SKIL, SLBP, SLC12A3, SLC1A3, SLC25A16, SLC25A29, SLC25A32, SLC25A46, SLC26A2, SLC2A12, SLC30A1, SLC30A9, SLC35A3, SLC35F2, SLC38A1, SLC39A10, SLC4A1AP, SLC5A8, SLC6A4, SLC71A2, SLC7A2, SLCO2A1, SLF1, SLFN5, SLIRP, SLIT2, SLK, SLMAP, SLX4IP, SMAD6, SMAD7, SMARCA5, SMARCE1, SMC2, SMC3, SMC4, SMC5, SMC6, SMG1, SMIM10L1, SMOC1, SNN, SNRNP27, SNRNP40, SNRNP48, SNRPB2, SNRPD1, SNRPG, SNX13, SNX14, SNX2, SNX27, SNX4, SNX5, SOCS2, SOCS4, SOX13, SPA17, SPAG1, SPAG9, SPC24, SPC25, SPDL1, SPIN4, SPINK8, SPRTN, SPTSSB, SRBD1, SRGAP2C, SRP19, SRP9, SRPK1, SRRM1, SRSF10, SRSF11, SRSF2, SRSF3, SRSF5, SRSF6, SRSF7, SS18, SS18L1, SS18L2, SSB, SSBP2, SSX2IP, ST3GAL5, ST6GAL1, STAC2, STARD4, STIL, STK17B, STK38L, STON1, STON2, STRN3, STXBP3, STXBP4, STYX, SUB1, SUCLA2, SUDS3, SUGT1, SUPT16H, SUV39H2, SUZ12, SVEP1, SVIP, SYAP1, SYNCRIP, SYNE2, SYNJ1, SYTL2, TAB3, TACC1, TADA1, TAF1, TAF13, TAF1D, TAF7, TAF9, TAF9B, TAOK1, TARS1, TAX1BP1, TBATA, TBC1D15, TBC1D23, TBC1D31, TBCCD1, TBK1, TBPL1, TBX10, TBX18, TBX3, TCEAL3, TCEAL4, TCERG1, TCHH, TCHHL1, TCP11L1, TDG, TDP2, TENM1, TENT2, TENT4B, TERF1, TES, TEX30, TFAM, TFAP2B, TFPI, TGDS, TGFB2, TGFBR1, TGIF2, THAP12, THAP2, THAP5, THOC1, THOC2, THRAP3, THSD7A, THUMPD1, THUMPD2, TIA1, TIAM1, TIGAR, TIGD1, TIMM17A, TIMM21, TIMM23, TIMM23B, TIPRL, TJP1, TLCD4, TLL1, TM2D1, TM4SF1, TMCO1, TMED2, TMEM123, TMEM126A, TMEM138, TMEM160, TMEM161B, TMEM165, TMEM178B, TMEM181, TMEM210, TMEM237, TMEM238L, TMEM267, TMEM50B, TMEM65, TMEM70, TMF1, TMOD3, TMPO, TMPRSS4, TMTC3, TMX1, TNFAIP2, TNFAIP3, TNFSF18, TNN, TNNI2, TNS1, TOB1, TOE1, TOP1, TOP2A, TOP2B, TOPBP1, TP53INP2, TPM4, TPMT, TPR, TPRKB, TRA2A, TRA2B, TRAM1, TRAPPC11, TRAPPC13, TRAPPC14, TRAPPC2, TRAPPC6B, TRAPPC8, TRIM2, TRIM24, TRIM52, TRIM59, TRIM9, TRMT10A, TRMT10C, TRMT13, TRMT6, TRPM7, TRUB1, TSC22D2, TSLIG1, TSLIG2, TSLIG3B, TSNAX, TSPAN13, TSPAN2, TSPYL1, TSPYL4, TSSK4, TTC13, TTC19, TTC3, TTC32, TTF1, TTF2, TTK, TUBA1A, TUBA1C, TUBD1, TUBGCP5, TUT7, TWF1, TWSG1, TXNDC16, TXNDC2, TXNDC9, TYW5, U2SURP, UACA, UBA3, UBA6, UBE2C, UBE2D1, UBE2G2, UBE2N, UBE2T, UBE2V2, UBE2W, UBLCP1, UBR3, UBR7, UCHL5, UEVLD, UFL1, UFM1, UGCG, UGP2, UHRF1, ULBP2, ULBP3, UMAD1, UPF2, UPF3A, UPF3B, UQCC6, UQCRB, UQCRC2, USF1, USP15, USP16, USP2, USP47, USP48, USP49, USPL1, UTP15, UTP20, UTP23, UTP3, VAMP1, VAV3, VBP1, VCPKMT, VPS13A, VPS13C, VPS29, VPS36, VPS45, VPS4B, VPS50, VTCN1, WAC, WASHC4, WDFY1, WDHD1, WDR35, WDR37, WDR44, WDR47, WDR5B, WDR75, WDR76, WIPI1, WNT3, WNT5B, WSB1, XPA, XPO1, YEATS4, YES1, YME1L1, YOD1, YTHDC1, YTHDC2, ZBED5, ZBED6, ZBTB33, ZBTB6, ZBTB7C, ZC2HC1A, ZC3H11A, ZC3H11B, ZC3H12A, ZC3H13, ZC3H15, ZC3HAV1L, ZCCHC10, ZCCHC9, ZDHHC17, ZDHHC20, ZFAND2A, ZFC3H1, ZFP3, ZFP69B, ZFR, ZGRF1, ZHX1, ZMYM5, ZNF107, ZNF121, ZNF143, ZNF146, ZNF165, ZNF175, ZNF184, ZNF217, ZNF22, ZNF235, ZNF24, ZNF267, ZNF292, ZNF33A, ZNF354A, ZNF354B, ZNF367, ZNF467, ZNF469, ZNF480, ZNF518A, ZNF532, ZNF644, ZNF654, ZNF662, ZNF684, ZNF761, ZNF823, ZNF830, ZNF90, ZNF92, ZNG1A, ZNG1B, ZNG1C, ZNG1E, ZNG1F, ZNHIT6, ZRANB2, ZUP1, ZWILCH, ZWINT
